Source: Rummagene, which extracts columns of genes from supplementary tables. Genes are given as human symbols even where the study used another organism, and not in the table's order.

Genes (10): MET GAD1 UNC5B DAPK1 IL1B CLU NRXN3 TMEFF2 PLXNA4 SLC7A5
Column: 12894_2024_Article_1472.nxml-Table_1-Ensemble_ID; 12894_2024_Article_1472.nxml-Table_1-Symbol

Paper: PMC10996193
